Paper: PMC5769127
Gene lists read by software from the paper's tables and supplementary files (Rummagene). Names were converted to human gene symbols, whatever the organism studied; row order is not kept.

Column: TOMCJ-11-222.nxml--FORMULATION; TOMCJ-11-222.nxml--Unnamed_0; TOMCJ-11-222.nxml--Formulations
Caption: **3**  Drug content, Mucoadhesion time, and Mucoadhesive strength of different in situ gel formulationsG1G2G3G4G5G6G7
Genes (6): GPANK1, PRB3, C6orf47, MSH5, BAG6, CLIC1
